Gene lists read by software from the paper's tables and supplementary files (Rummagene). Names were converted to human gene symbols, whatever the organism studied; row order is not kept.

Genes (14): ANO3 ATP1A3 GCH1 GNAL HPCA PNKD PRKRA PRRT2 SGCE SLC2A1 TAF1 THAP1 TOR1A TUBB4A
Column: fvets-02-00065.nxml--Designation
Caption: extensively reviewed, gene mutations related to human dystonia currently designated as DYT1-25 (see Table **4**)  Etiology of inherited dystonia in humans (38, 39, 37)TOR1AUnknownTAF1TUBB4GCH1THAP1MR-1PRRT2SGCEATP1A3PRKRASLC2A1 (GLUT1)CIZ1ANO3GNAL

Genes (12): ANO3 ATP1A3 CIZ1 GCH1 GNAL PNKD PRKRA PRRT2 SGCE TAF1 THAP1 TOR1A
Column: fvets-02-00065.nxml--Gene

Paper: PMC4672229
